Paper: PMC4547040
Gene lists read by software from the paper's tables and supplementary files (Rummagene). Names were converted to human gene symbols, whatever the organism studied; row order is not kept.

Column: fgene-06-00273.nxml--Gene_symbol
Caption: Table **1**  Differential expression of mRNA fragments in in vitro culture media conditioned by blastocyst or degenerate embryosHighly expressed in blastocyst mediaVSNL1LOC784070POSTNLOC504833RIC3KCTD12NDST2FSCN3DLL4LOC785098DAGLBGCLCABCC1Highly expressed in degenerate mediaNETO2ZNF319NAT12LOC783819
Genes (13): VSNL1, POSTN, ZNF319, GCLC, KCTD12, NDST2, FSCN3, NETO2, RIC3, DAGLB, NAA30, ABCC1, DLL4
